Paper: PMC8121667
Source: Rummagene, which extracts columns of genes from supplementary tables. Genes are given as human symbols even where the study used another organism, and not in the table's order.

Column: 41591_2021_1329_MOESM3_ESM.xlsx-Supp_Table_5-Unnamed_21
Caption: from peripheral blood mononuclear cells (PBMCs) from individuals with asymptomatic, mild, moderate, severe and critical**1**  Supplementary Table 1: CITE-seq panel. List of TotalSeq-C antibodies, including clone and barcode. Supplementary Table 2: patient metadata. Status summary is based on the WHO COVID-19 classification (WHO/2019-nCoV/clinical/2020.5; https://www.who.int/publications/i/item/clinical-management-of-covid-19/). NA, not applicable. Not-known listed where information was unavailable. O2, supplemental oxygen via nasal cannulae, face mask or non-rebreather mask. NIV, noninvasive ventilation under continuous (CPAP) or bilevel (BiPAP) positive airway pressure. Supplementary Table 3: number of cells and donors contributing to each cell cluster. Supplementary Table 4: clinical whole-blood counts for Newcastle samples. Number of cells × 109 per liter of blood. WBC, white blood cells. Supplementary Table 5: concentration in pg ml−1 of 45 analytes measured in serum. ≤0, below the limit of detection; asterisks indicate anti-inflammatory cytokines. Supplementary Table 6: type I/III interferon, JAK–STAT and TNF response enrichment scores for MP populations shown in Fig. 2f. Supplementary Table 7: statistical analysis values for Fig. 2f. Supplementary Table 8: statistical analysis values for Fig. 2k and Extended Data 3f. Supplementary Table 9: T cell clonality logistic regression model results across disease severity groups. P values calculated from a two-sided t-test, with Benjamini–Hochberg FDR correction Supplementary Table 10: T cell clonality logistic regression model results across symptom duration. P values calculated from a two-sided t-test, with Benjamini–Hochberg FDR correction
Genes (13): IFNA6, IFNA13, IFNA4, IFNA5, IFNA21, IFNA10, IFNA2, IFNA8, IFNA7, IFNA17, IFNA16, IFNA1, IFNA14
